Paper: PMC4430522
Source: Rummagene, which extracts columns of genes from supplementary tables. Genes are given as human symbols even where the study used another organism, and not in the table's order.

Column: pone.0125112.s005.docx-0-Unnamed_0
Caption: for each marker individually as the lowest concentration on the standard curve’s linear phase (**S2 Table**)  The minimum detectable concentrations of cytokines/chemokines.(DOCX)  Click here for additional data file
Genes (24): IL13 IL2 IL3 CCL11 CCL3 CCL2 IL4 IL7 EGF IL17A IL5 CXCL1 CX3CL1 IL10 IL9 FGF2 VEGFA CCL7 CCL22 CCL4 CXCL10 IL15 IL6 IL1RN
